Paper: PMC7361890
Source: Rummagene, which extracts columns of genes from supplementary tables. Genes are given as human symbols even where the study used another organism, and not in the table's order.

Column: 7187946.f1.docx-4-Genes
Caption: Supplementary material contains some additional data for this paper. Table S1: precursor/product ion pairs and optimized multiple-reaction monitoring (MRM) parameters of phenolic acids. Table S2: relative antioxidant activity and contribution ratio of individual phenolic acid to total antioxidant activity of Wanglaoji herbal tea (WHT) for DPPH scavenging activity. Table S3: relative antioxidant activity and contribution ratio of individual phenolic acid to the antioxidant activity of Wanglaoji herbal tea (WHT) for FRAP activity. Table S4: statistics of reads and mapping rate of RNA-seq data obtained by BGI 500 sequencing. Table S5: expressed change of 271 differentially expressed genes after treatment with Wanglaoji herbal tea compared with the H2O2-treated group. Table S6: molecular and cellular functions of common differentially expressed genes. Table S7: canonical pathways by which common differentially expressed genes are involved in. Table S8: differentially expressed genes (DEGs) which were regulated by Wanglaoji herbal tea in the opposite direction by regulators from the mechanism network of H2O2. Table S9: differentially expressed genes (DEGs) which were regulated by Wanglaoji herbal tea in the same direction by regulators from the mechanism network of genistein. Fig. S1: total ion chromatogram of Wanglaoji herbal tea (WHT) and extracted ion chromatograms of six phenolic acids in WHT obtained by multiple-reaction monitoring (MRM) in negative-ion model electrospray ionization mass spectra. Fig. S2: antioxidant activities of six phenolic acids determined by DPPH (A) and FRAP (B) assays at different concentrations. Fig. S3: the viability of cells after treatment with various concentrations of H2O2. Fig. S4: the viability of cells after treatment with various concentrations of Wanglaoji herbal tea. Fig. S5: mechanism network regulated by H2O2 from the prediction of Ingenuity Pathway Analysis software. Fig. S6: mechanism network regulated by genistein from the prediction of Ingenuity Pathway Analysis software  Click here for additional data file
Genes (35): ABHD16B ATF3 CCDC61 CEBPG CHEK2 CLDN23 CXCL3 DDIT3 DDIT4 EPM2A GDF15 GLRB GPNMB HEXD HEXIM2 HMOX1 IL6 INHBE KCNE4 KLHL13 LAGE3 MTHFD2 MYL5 NIBAN1 PHYH PLAAT3 PLAAT4 RGS17 SHISAL1 TCN2 TRAPPC6A TRIB3 UNC5B USP31 ZNF853

Column: 7187946.f1.docx-4-Genes_1
Genes (37): ABHD8 AKR1C1 ARHGAP45 BAMBI BBC3 BLOC1S4 BLVRB C15orf40 CADM1 CCDC28A CREG1 DECR2 DNMT3A DUT ECH1 FAM110A FMNL1 GDNF GLI4 GNPDA1 HDAC11 ISOC1 LRIG1 MSC NCOA7 NTAQ1 PACC1 QTGAL SDSL SESN1 STC2 TATDN3 TMEM128 TMEM268 TMEM65 TRIAP1 ZNF32

Column: 7187946.f1.docx-4-Genes_2
Genes (40): ABCB10 BBS1 DUSP22 EIF4EBP1 FBXO25 H1-2 H2AC6 HEXA INKA2 KLHDC2 KRT10 KYNU MAGOHB MOCOS MORN4 MPPE1 MTURN NAPRT NARS2 NMI NTPCR PARD6G PIDD1 PIR PSMB8 PSMB9 QPCT RAB24 RAB9A RPS27 RRAGB SLC36A4 STARD5 STOM THNSL2 THYN1 TMEM160 TMEM38B TSC22D3 XPOT

Column: 7187946.f1.docx-5-Genes
Genes (39): ALKBH3 ALPK1 ATRAID BTBD6 C2orf69 CCNQ CEP57 CMBL COX7A2L CYB5A DNPEP EIF4A2 FBXO22 FEZ1 HERPUD1 HINT3 HTATIP2 LSM5 MAD2L2 MOSPD1 MOXD1 NAMPT NFE2L2 NINJ1 ORAI3 PCBP3 PIM3 PKDCC PPP1R3C RASSF1 RBM43 RMND5A RSL24D1 SRXN1 TDRD3 TIMM10 TIPARP TKFC WARS1

Column: 7187946.f1.docx-5-Genes_1
Genes (39): ARHGAP18 ARHGDIA ASAH1 AUTS2 BDH2 BRI3BP CAVIN1 CCDC9B ECHDC2 FOXM1 GASK1B GJC1 HDAC5 HS3ST3A1 INO80B KCND1 LCOR LDLR LIMS2 MAPK13 MDC1 MNT MTF1 PARP15 PDLIM5 PLD2 RPS6KA6 SYNM TMEM106A TNS2 TPM2 WDR91 WWC1 YAE1 YJEFN3 ZC3H18 ZNF197 ZNF415 ZWILCH

Column: 7187946.f1.docx-5-Genes_2
Genes (39): APOOL AURKA C6orf132 CABIN1 CDH24 COL27A1 COL7A1 CORO6 CPAP DDAH1 DPF1 DRAP1 DRP2 ETV1 GABBR1 INHBA LMO7 MGAT5 MSN NECTIN1 NEGR1 NEK10 NRBP2 PCDHGC3 PLEKHG2 POLR3G RECQL4 RNF152 RPL39L SHROOM3 SMTN SYTL5 TFEB THEMIS2 TM4SF1 TRMT44 UACA XYLT1 ZNF350

Column: 7187946.f1.docx-6-Genes
Genes (10): DLL4 DSP IGF2 KCNMA1 LOC102723728 PLGLB2 PNPLA3 RAB3B SHANK1 TOP2A

Column: 7187946.f1.docx-6-Genes_1
Genes (11): ADAP2 CARD6 GNB3 IL13RA2 LETM2 LIPT1 MARCHF4 MMP16 NUP35 PTGIR TGM2

Column: 7187946.f1.docx-6-Genes_2
Genes (9): APCDD1L COL13A1 KIAA1549L LOC107986800 MMP1 MMP3 RGS4 STC1 TRIP13

Column: 7187946.f1.docx-9-DEGs
Genes (25): AURKA BAMBI BBC3 CHEK2 CXCL3 CYB5A DDIT3 DNMT3A DUT FOXM1 HMOX1 IGF2 IL6 MMP1 MMP16 MMP3 MTHFD2 RECQL4 RGS4 TGM2 TIMM10 TOP2A TRIB3 TSC22D3 UNC5B

Column: 7187946.f1.docx-10-DEGs
Genes (35): ASAH1 ATF3 BBC3 CMBL COL13A1 COL7A1 CYB5A DDIT3 DDIT4 ECH1 FBXO22 GDF15 HDAC5 HEXA HEXD HMOX1 IGF2 INHBA KCNMA1 LDLR MDC1 NAMPT NFE2L2 NINJ1 PARD6G PDLIM5 PIDD1 PLAAT4 SESN1 SHROOM3 STOM TFEB TGM2 TRIAP1 TSC22D3
